Paper: PMC11233389 (part 9 of 9)
Gene lists read by software from the paper's tables and supplementary files (Rummagene). Names were converted to human gene symbols, whatever the organism studied; row order is not kept.

Column: 12031_2024_2236_MOESM10_ESM.xlsx-common_ave_control8-geneName
Genes (2220): CNTN4, PRPSAP1, SLC45A4, DGKE, HERPUD2, AAGAB, SCAPER, DENND5A, ZC3HC1, SLC33A1, ATL2, SYNDIG1, DDX3Y, NDC1, TAF1, NIN, TMEM135, ASCC3, ZFAND6, NPM1, DPF3, GFM2, SMARCAL1, PRRG1, KDM4C, GRK4, TMCC2, DGKB, CCT3, GNPTAB, YEATS2, IPO11, NDUFB2, SETBP1, STAG1, PCYT1B, CASP8AP2, CERS6, QKI, SETD3, ZHX3, BAZ2B, ERCC6L2, CWC22, MAP4K3, ANKFY1, GIN1, BRAF, ITGAV, ADAM10, MAP3K1, SKIL, ANKRD17, SRP54, NLN, CDK17, IDE, GTF2F2, AKAP13, TRIM4, NIPSNAP2, CLNS1A, N4BP1, RYR3, PDXK, TBC1D19, LCORL, ATR, STX6, GLT8D2, PRKCA, DLG1, UCHL3, PRUNE2, MBTD1, CCDC6, CABLES1, NOL4, CRB1, RSRC1, PPP1R8, RALGAPA1, CACNB2, SPHKAP, MAGI1, DCAF7, RNF111, AGAP1, ADARB1, GTPBP10, KCNH7, UBR2, KANSL1, FOXP1, RPS6KB1, SLC4A7, COL21A1, CHCHD6, NUCKS1, CFAP54, EHMT1, SPEN, PPP2R5A, EYA3, GPR158, DMXL1, NLGN4X, CAMK2A, JMJD1C, DCBLD2, PIAS1, ZNF426, VAPB, SLF2, PSMA4, ASB3, CCDC134, RPRD2, RNASEH2B, FIG4, OTUD7B, TMEM62, COG5, SWT1, PHF12, RIMKLB, FBXL4, REXO4, ZMYM5, IBTK, SERINC3, UBXN7, TNIK, SMG6, CACNA2D3, CRLF1, TBC1D30, EDEM3, ETNK1, TTLL5, USP34, IREB2, UBXN4, SHQ1, GNAO1, MSRA, RIMBP2, SUZ12, PPIG, TMEM87A, TTC39C, UBR1, FLI1, MFN2, FASTKD1, KAZN, KIF21A, HFM1, ZNF567, CDK13, MRTFA, ATP9B, TJP1, CTCF, HOMER1, ACACA, GOLM2, RMDN3, COBLL1, SATB2, N4BP2L2, ZNF420, SIPA1L1, AEBP2, ZNF536, PEX5L, ANKHD1, EPB41L4B, GDAP1L1, DCAF17, ADD3, UBE2G1, HDAC11, UACA, THOC2, SORCS3, SFMBT1, SMC6, PPP1R21, ADAM22, LETMD1, FIP1L1, GRIA1, EPS15, ZNF483, WDR20, GRID1, BRD10, CCDC14, PEDS1-UBE2V1, COL4A5, XKR9, KIAA1549L, PSD3, IFT57, PJA2, GLIS2, MYO9A, ADAMTS17, RILPL1, DENND1B, NUDC, PLPP4, PLXNA1, CACNA1D, DNAJC3, TOP1, ZNF544, CPEB4, MAP2K4, ATP13A4, BCO2, LRCH1, STK39, LNPK, SLC39A10, GSE1, RNF180, TASOR2, NHERF1, GOSR1, GPBP1L1, SSX2IP, ATP5PD, SND1, ZFR, KCMF1, RBBP7, RBM41, GOLGA3, SBF1, SMARCC1, EAF2, CEP128, USP32, POLB, SMAD1, CDKL5, DIS3, TBC1D12, AKAP9, ANKRD36C, AGK, ABLIM1, SORBS1, ZBTB46, SMC1A, ZNF841, CFAP298-TCP10L, TRUB1, PPP1R12A, THSD1, KAT2B, DOP1A, PPFIBP1, FGFR2, CNKSR2, CRKL, SLK, ZCWPW2, CLASP1, LINS1, COMMD1, SLC30A5, ZNF680, ZNF786, MCF2L2, CADM1, PMS1, TMEM116, PIK3C2B, ARL8B, STARD3NL, RSF1, FSTL5, USP42, FRMD3, RAD54B, ELAVL3, SLC20A2, FAF1, WDR47, FAM135B, CFAP210, NSUN6, ATP2C1, PTGR1, EHBP1, GTF3C3, ENAH, MAGI3, GSK3B, CCDC30, COCH, ERCC6, IFTAP, WDR27, STAMBPL1, TRAF5, MTUS1, TCF20, BEND6, ARHGAP21, LAMA2, KIN, PRKAR2A, OSBPL8, TENM1, CATSPERE, CLEC16A, ADAM23, AASS, TSN, CCDC57, METTL25, R3HDM1, SPATS2L, MYSM1, MBNL1, PTPRG, HERC4, PHIP, RANBP9, NSD1, CAMSAP1, PTPRR, CACHD1, BDP1, FXR1, STAM, GPALPP1, ELAVL2, KLHL1, PHF21A, GLCCI1, FBXO34, FBXO11, CEP290, RFX4, RELCH, EPN2, AGGF1, APLF, ZNF644, ACOT9, ARHGAP44, ATRNL1, KCNT2, HECTD4, IGF1R, STK3, CSRNP2, PI4KA, MLH3, FOXJ3, DCUN1D4, OAT, GOLGA5, UBE3D, RASGRF2, CHST15, DAP3, TDRD3, RASA1, SEC14L5, UBR3, C2CD3, ETFA, PPP1CB, TBCD, VCAN, ZIM2, TSNAX, RSBN1L, KLHL2, HSPA4, SSH2, WDPCP, ANK2, FAT1, DNAJC1, CERT1, FARSA, BRSK2, SNX7, KHDC4, SAP130, ZZZ3, ARHGAP10, BAZ1A, GARIN1A, ITGB3BP, MLLT3, ARNT2, CCDC90B, CACNA1B, OTULIN, KRABD5, PRIMPOL, ARHGEF28, MNAT1, SOX5, TCEANC, PREPL, SRRM1, RSU1, CLK1, CNOT2, PRKAR1A, PAN3, DARS1, KLHDC1, PPP4R1, PTPN12, EML1, REEP1, VAPA, SCFD1, CCDC158, TANGO6, ARMH3, KCNH1, GRIN3A, C17orf75, IRAG2, TPST1, RIMS2, KIF1B, ZC3H6, FBXL5, ADGRV1, ANKRD28, TRA2B, ASAP1, SCAF11, FOCAD, RLF, PTPRN2, NTRK3, DICER1, KDM5C, PPP3CB, EIF3E, NACC1, FGF12, PHLPP1, NEMF, UTP4, ZDHHC20, UQCC1, ARFGEF2, CGNL1, VPS35L, CCSER1, UHMK1, RBM14-RBM4, CDYL2, CAPRIN1, LPAR1, TTBK2, JAKMIP2, NFXL1, BANP, DNM3, CDKAL1, DRC8, NEDD4L, RO60, MSH3, DCLK2, KDM7A, CDC123, EDIL3, RPH3A, NDUFS1, DPP10, STXBP5L, GMIP, GALK2, PPWD1, PI4KB, ALDH3A2, DMTF1, NCOA1, TBK1, GOLGB1, NECTIN3, GPATCH1, VPS8, NEK7, MAP3K5, HADHB, ABRAXAS2, FBXL13, FUBP1, PIK3CA, NF1, ATXN1, ZCCHC2, GPBP1, ZDHHC2, NAV2, TTC19, CFAP44, RALGAPB, JKAMP, NLGN1, BACH1, NPAT, CRPPA, NRXN3, TRPM7, ANKIB1, ADNP, PITPNM2, RABEP1, MAPDA, NAPEPLD, ADPGK, RBM5, TACC1, ABCD3, PROX1, L3MBTL4, CHMP5, NKAP, PARG, AGPS, TARS3, AUTS2, ACSL4, WDR7, TNRC6A, NT5C3A, DYNC1LI2, SELENOI, RPRD1B, PSMD5, RBM33, FRMPD3, MORN2, GLIS1, SBF2, NTNG1, RAB31, GABRG3, HTR4, DPYD, SH3GL3, FAM135A, AFDN, IFT81, CCDC3, GPATCH2, CCDC88A, KLHL7, NAV1, CCDC138, ARHGEF9, NAA35, USP25, RSRC2, BUD23, ZZEF1, CHPT1, ACER3, GDI2, RHEB, TBC1D1, FGF14, NAB1, SLC1A4, CEP192, PPP2R5C, CNIH4, SMG1, PTPRK, MAP3K9, PHF7, PDCD11, FBXO9, UBE2K, MFSD8, KCNH5, ATP8A2, UBAP1, HECTD1, SRPK2, KAT6A, HDAC9, APBA1, RB1, ITPR2, SEC31A, INPP5B, RNF38, SRGAP2, ST7, SKAP2, RTN4, GDAP2, ZNF385B, SYT1, USP28, NUP205, CEP70, AMBRA1, GRAMD4, PTPRD, CLIP4, INTS8, DDI2, MCU, MCCC1, BTBD10, RIMS1, NCOR2, RYK, CYP2J2, CEP85L, USP22, DHX29, ANO10, SHC3, RNF170, ZNF652, YPEL2, CNOT6, EXOC5, FAM120B, PIK3C3, ORC2, AKT2, RAPGEF6, TBPL1, LYST, KMT2C, SLX4IP, OMA1, ZNF516, STK24, UBR4, METTL3, CTNND2, ELMOD2, SPTLC1, SYNE1, TMEM181, CCNYL1, PRMT2, RPAP2, TIPARP, MSANTD1, IQGAP1, ZSWIM5, BRWD1, SMYD3, CDC73, FAM216A, NME7, ACP6, PIAS2, TMEM165, DYNC1H1, GLRA3, CNNM2, MCTP1, GABRB1, RARS2, FAM227B, CARNMT1, NETO2, ELK4, POU6F2, TRRAP, SNTB2, FAM169A, ZNF577, ST3GAL6, TRAPPC10, LRRC27, SLC44A1, DEPDC5, TOX, ZCCHC4, DROSHA, ALMS1, RBL1, APPL1, CATSPERT, CSNK1G3, EVI5, CEPT1, SPRED1, NBEA, PAK5, STK33, APC, PDE3B, ATG2B, NCOA2, ABHD2, PLEKHM1, GOLGA1, RC3H2, TMEM131, PITPNC1, C2CD5, MTCL1, ERMARD, ZNF532, AOPEP, FANCB, CACNB4, LRRC4C, MYRIP, MYO19, SGCD, ERCC4, UBQLN1, FBXO7, PSEN1, SGCE, MYH10, SESTD1, RB1CC1, ZBTB10, DIS3L, FGFR1, CEP250, ZNF493, TADA2A, MIGA1, DDX21, TPRA1, ZNF236, CADPS, PHF8, NMD3, GABPB2, DNAAF10, LMBR1, GPSM2, TRAPPC12, PAXIP1, BBS9, TLL1, ZRANB3, MIER1, BCLAF3, AQR, ICA1, VRK2, YAF2, CHD7, CDC14A, CUL5, RASGRP1, LRRC49, DNAAF11, COPS4, ATP13A3, SYMPK, FAM13B, ZNF638, TTC7B, GLS2, KAT14, ILRUN, NAXD, RHBDD1, TENM3, ATP8B4, MPPED2, PEX6, ZNF66, ZNF425, KDM5D, XRN2, MPHOSPH9, ACER2, PLPPR5, ITFG2, SPIDR, ARIH1, DISC1, RAB2A, ATG7, STAU2, GABBR2, IPO9, SDF4, HBS1L, NUMB, AMD1, GUCY1A2, SGMS1, LARP4, MYO16, ITGA7, ANK3, ZMYND11, WDR41, LZIC, UNC79, ZNF418, PCCA, CPSF6, NUP107, ROBO1, XPO1, RAB11FIP1, RAP1B, MLIP, ABI2, ANO4, CREBRF, TRMT13, DHX36, PANK2, SPPL3, CEP85, RYR2, TTC3, UBR5, TNRC6C, ATAD1, PANK3, PPOX, AHCTF1, EFCAB6, EDC4, CELF2, DNAJB12, MAST1, CPT1A, MPDZ, C10orf90, RCAN3, PCLO, NLE1, CARF, PDE4B, FUT8, MORC3, HMOX2, POLR3A, STIL, KATNAL2, PHAX, ARIH2, ILKAP, MSANTD3-TMEFF1, LRRC7, ICE2, EIF2A, ANKRD46, CAPZA1, NRXN2, SEC63, MARK4, TOM1L1, OSTF1, SLC41A2, UBP1, GIGYF2, PPM1B, GTF2I, GREB1L, HIF1A, RIC3, CACUL1, CES2, LAPTM4B, GLS, ATM, MEF2A, BAZ1B, ZC3H13, USP45, SLF1, ELF2, GAS2, COA1, CLOCK, HOOK3, NAV3, PLXNC1, MED13L, TTC13, EPHX4, RPS6KA6, NCKAP1, HPRT1, DST, COPA, GFPT1, SGPL1, TRPS1, STXBP3, SEC11A, SLC4A10, TRIP11, CREBBP, ATXN2, LHPP, VPS13B, TMEM67, SNX11, GRSF1, TNFRSF11A, PUS7L, TASP1, ASPH, DYNC1LI1, PAPSS1, SEC23IP, VPS35, SLC38A9, SSR1, MAPK8, CABYR, TMEM132D, SRCAP, DMC1, UTP18, ARHGAP35, MAN2A1, USP4, TERF2, NLGN4Y, EPHA5, DOCK9, SNRK, VPS37A, FRMD6, ACBD6, SYTL5, HIBADH, SETD2, DYM, ZNF609, HMG20A, CUL2, ASPHD1, DENND5B, MPPED1, SEC24A, RBM6, PTPN3, NOL10, HIPK3, FAM114A2, LMBRD1, DENND4A, CNOT10, DYNC2I1, PRELID2, AMFR, PCSK5, ZNF528, GPHN, HYCC1, PXYLP1, CORO1C, RABGAP1, SPIRE1, VWA3A, GABPB1, ZNF451, NUP54, OGDH, PARM1, STOX1, DOCK1, PAPPA2, SLTM, ZFYVE16, AK9, CCDC47, CUX2, NCOA7, ACADM, TRAPPC9, ZRANB1, VPS13D, WDR43, DEGS1, FBXW4, CRYL1, CALD1, APBB2, TMEM144, ABL2, PHACTR1, TK2, CTC1, MINDY3, ITSN2, DPP8, UBE2D2, MRE11, HDGFL3, ZNF512, ZKSCAN1, ZSWIM6, GAS7, XRCC5, AGPAT4, CCSER2, C6orf136, BCKDHB, TXNDC16, KCNAB1, PCMTD1, MDM2, MED6, MACROH2A1, SOX6, PCNT, VDAC3, USP9Y, ADGRB3, ETV5, HAGH, YTHDF2, REV3L, EML5, DTNA, LOC127814297, SYN3, SMAD5, ARCN1, ENC1, ASH2L, BMP2K, SCAI, NUP153, AFG3L2, SIPA1L3, SLC6A15, RNF13, STXBP4, PAK2, SAFB2, HPS5, ZNF521, APLP2, UPF2, PCM1, RNF214, RNF19A, CCDC66, ZNF254, RGS7, HIVEP1, ANKRD42, YY1AP1, SH3KBP1, HERC1, RAB23, TRIM37, SNX13, CHD6, VTI1A, PABPC1, EMSY, RTEL1, GPR155, SETDB2, LPIN1, CWC27, L2HGDH, CPNE8, PTPRA, DHX34, PKNOX2, FTO, EPC2, NCEH1, TRMT11, SLAIN1, DNTTIP2, ABCG2, SERPINE2, PWWP2A, AKT3, RNPC3, SHROOM3, CYFIP2, NEK11, DNAL1, SNX27, BMPER, SHTN1, FBXW7, PTPRZ1, NCAM1, CLPX, FLVCR1, MRS2, TYW1B, CBL, USP54, RALBP1, MSANTD3, JAK1, FADS1, COP1, SARNP, TMEM260, QTMAN, SLC4A4, FBXL2, PTK2, FBXL17, CACNA1A, NELL1, ESCO1, CNOT6L, CAP2, MLLT1, NELL2, ATP5F1C, MDGA2, DDX10, MAGI2, SLC10A7, CNOT1, SSBP2, CYB5R4, SBDS, ACTR10, CEP170, PCNX1, TRIM24, PRKAG2, MAML2, PPP3CC, PIK3C2A, PAK3, RPS6KA3, FER, PTBP3, NDST3, IFT172, CCDC7, GTF3C1, FMN1, SLC8A2, DYNC2H1, NEBL, ADGRL3, ARPC2, IFNAR1, MIPOL1, NSD2, GRHPR, ST18, RASAL2, DNAJC6, ZNF148, TAB2, LINGO1, STARD9, TP53BP1, EHD2, PEX1, ZNF91, PIK3R1, NPRL3, CSGALNACT2, YTHDC2, ADAM32, ATP6V1D, C3, NSD3, LRP6, PTDSS1, OSBPL1A, KIZ, ARHGAP26, B4GALT6, NEURL1, CBFA2T2, WAPL, EPB41L3, WAC, HNRNPC, PLCL1, ST6GAL2, ATP8A1, LTN1, PHKB, MIB1, CNTNAP5, NOLC1, KHDRBS3, UNC13A, BIVM-ERCC5, MRRF, TOX2, ZDHHC21, PARD3B, ELOA, CC2D2B, DNAJC16, MAP7, DOCK4, KLHL24, FNIP1, GLIS3, CDK14, EDC3, ABHD18, IFT52, SAFB, MAGOH, USP48, BIRC2, RUFY2, MDN1, UXS1, DCHS2, MON2, USP33, CNTNAP2, MYO5A, IQCK, PRKACB, NEK4, ZBTB35, ARHGAP12, HABP4, AP3B2, PPFIA2, ASH1L, ESYT2, RNF144A, MIA3, SPATA6, THRB, FBXL20, ANKRD7, REV1, NFKB1, CNTN1, TLN2, FNIP2, PPP1R12B, SACS, RNF10, PSMA7, PACSIN2, DYNC1I1, MYO1E, MACROD2, FANCL, CAMSAP2, DUSP16, VMP1, SLC25A12, CCDC148, REEP3, GAB1, FNDC3A, JHY, DHX35, SFMBT2, PDS5A, DMD, SHANK2, SPG21, PTPRT, MID2, SNX25, EIF3M, DHDDS, MTMR3, TIA1, ZNF608, FAM120A, ZFY, PIKFYVE, TENM4, ST3GAL5, PRUNE1, AP1G1, PLEKHA5, RHOF, UBE2R2, PNN, NT5C2, ZNF292, SYCP2L, PARD3, KIF16B, XRRA1, CHN1, TRIM33, ST7L, NEGR1, GMPS, RXFP1, SH3GLB1, KLHL8, ERC1, KITLG, SDCCAG8, WRN, SLC8A3, CLASP2, PTPN4, NRDC, ALG1, SLC2A13, ATG5, REPS1, ARID1B, TRAF3, DIS3L2, DPY19L1, DENND2A, UNC13C, MKLN1, BTBD9, TTLL11, MTA3, PALS1, HACE1, KHDRBS1, TPK1, FOXK2, ELP3, UTP25, TMOD2, FAM171B, ICMT, PEX3, ZNF736, CEP295, MIA2, RBM23, MAPK4, ERI3, UBXN2A, ZNF423, EIF4G3, NAA16, CDC27, EML2, MYT1L, FCHSD2, ANK1, AKAP11, LDB2, HECW1, SHPRH, USP31, TET1, PITRM1, ARAP2, ZFYVE9, GCN1, PRRC2B, FAM193A, RMC1, UBE3B, ABI1, CDC42BPB, ZNF430, CEP43, ENTPD6, NDUFA10, STRN3, KATNAL1, RASA2, FAR2, PPP6R2, SLC30A6, KLHDC10, UBA2, TMEM232, CDK8, TRPC1, MAPK10, EPB41, HACL1, MTR, MSI2, HDX, KANK1, VRK1, PPIL4, TFB2M, NPAS3, MAPRE2, SEPTIN11, RBL2, PPA2, STK40, DLG2, SCAF4, EXOC2, LRRC8B, TBC1D31, PSME3IP1, CDC40, ELP2, SOCS7, KLRG1, GNB1, SYN2, DENND1A, SLC30A7, SMARCA5, UGT8, PIGN, LRBA, DERL1, CWF19L2, USP30, GRM8, SMIM8, RALGPS1, XRCC4, RBFOX2, TULP4, DLGAP2, GALNT13, R3HDM2, TBCEL, NRCAM, PCYOX1, BICRAL, CDYL, EEA1, STAU1, SLC25A26, DPYSL2, SOBP, PPIL6, TRIM36, ARHGAP5, BBX, SEPSECS, NCAN, CCAR1, HYCC2, ZC3H7B, TTC1, POLI, KDM5A, EXTL3, KPNB1, ZC3H18, ZNF827, SCN1A, KCNK2, BIRC6, SMARCA2, PREX2, AUH, TFRC, RAPGEF2, STX12, OXNAD1, MFF, RTN1, SPECC1, SHKBP1, PDK1, HMGCLL1, BMPR2, PCNX2, EXOC6, CELF1, KANSL1L, BROX, ZNF407, INO80, MACF1, GON4L, AFF1, PPP1R16B, RNF216, ERBIN, TMEM138, SEC62, TOP6BL, PDXDC1, LPGAT1, SENP2, PPP1R13B, MANBA, GPR137B, ZNF346, TTLL7, HTT, ERC2, DCAF10, TUT7, INTU, TRAPPC6B, PPP4R3A, PEAK1, USP14, GCC2, ZCCHC14, NPEPPS, LCLAT1, TXNRD3, TAX1BP1, HMBOX1, PPP2CA, SLC39A8, SHOC2, RNF149, RAPGEF5, MYO9B, ZBTB44, NDFIP2, CNTN6, ATP6V1H, LCA5, AXIN2, RBM26, MEIS3, DENND4C, YME1L1, SMC3, VWA5A, PCDH11X, LARP1B, CDS1, TANC2, CIZ1, ARFGEF3, RICTOR, SMARCAD1, ZFHX4, PPP4R3B, PRDM2, SPECC1L, FCHO2, BRINP3, IQUB, LPXN, TASOR, RBM25, EFR3A, MARK1, ARHGEF12, TNPO3, TRAPPC8, ABCA5, RAD18, CCDC91, TNRC6B, AKAP12, ZC3H12C, RAB6A, ATF1, POU2F1, TBC1D5, ALS2, UVRAG, GRIN2B, GID8, TSPAN15, ANKRD13C, IPCEF1, ABCA10, UBE3C, NCAM2, AKAP7, IQCJ-SCHIP1, PGAP1, PRPF40A, SERGEF, ITFG1, KCNN2, LIFR, OXSR1, DIPK1A, MAP3K21, EPHA3, WDR33, PKN1, RPS6KC1, RNMT, CDKL4, EP300, TUBGCP3, MYO18A, FGD4, RAPGEF4, CEP89, TNFRSF21, SEC23A, PDE1C, CEP350, TLK1, GGNBP2, LONP2, NR3C2, GPATCH2L, CTBP2, RAB3IP, MBD5, NIPBL, PLEKHM3, PSMD1, VAMP3, CFAP43, FAM217B, DIABLO, PPP1R37, INPP5A, NAALADL2, LRRFIP2, HAUS2, NCOA3, PTPN13, HNRNPLL, TMTC3, UTRN, FNBP1, TUSC3, UBE4B, DNAAF9, TMCC1, KIAA0319L, MITD1, CDK19, ATP6V1C1, RBBP8, MFAP3, DNAI4, STRN, VAV3, SDAD1, PTPN9, FNDC3B, PHLPP2, TTC28, WDR17, CBFB, ZMYND8, VWA8, CDC14B, ZNF124, NNT, EMC2, CLIP1, DGKI, DMXL2, DPP6, ZBTB16, AGTPBP1, ARID4A, COX6C, ARHGEF7, EZH1, ZNF562, PKD2, MVB12B, G3BP1, SMAP1, GOLPH3, DOCK3, TRHDE, ZMYM2, PHF20L1, SCP2, ENTPD4, PAIP2, REPS2, LRP1B, AHI1, NLK, PDHX, SEL1L3, GPLD1, MTHFD2L, HSPA12A, SEZ6L2, CACTIN, RAB11FIP3, SLC36A1, CDH18, DDHD2, FMN2, TMTC2, ASXL3, RNF19B, STAM2, VEZT, RNF24, SLC37A3, COG6, KALRN, RAB7A, GALNT17, RIMS3, KHDRBS2, HSD17B4, LCMT1, ABAT, WWC3, MINDY2, RHOT1, AKAP10, IKBKB, GABRA2, SEPTIN2, PPP6R3, PRMT3, CNTRL, GARRE1, RALGAPA2, PDE8A, TOR1AIP1, ECPAS, CCDC146, ATF2, ADCY1, DOCK7, MAN1A2, SNTG1, USP8, APP, ZNF717, FAM117B, DCLK1, PAPOLA, PDIA5, ITPKC, CHD2, SLC12A2, ALG9, ITCH, NFIB, PUM1, SLC16A10, RRAGD, CCNB1, GABRB2, CHD1L, SUV39H2, NFAT5, STAT2, SORT1, ATE1, ETNPPL, UBAP2, CMPK1, EPB41L2, ALG8, UGGT2, MTCL2, RNF220, NPHP1, TOGARAM1, RNF4, PALS2, FSIP1, TYW1, CSE1L, PSMB1, RIN2, QSER1, CTNNA1, CCT2, ATXN10, KCNMA1, HMGCL, TRIM2, ORC5, SYNJ1, SLC17A5, NUP160, SPAST, SPATA7, PTPN14, RNGTT, LDLR, DLGAP1, RABGAP1L, MED13, TCTN1, HUWE1, GINM1, ATP8B1, HECW2, TNKS2, KLHL20, LEPROTL1, PTP4A2, MSL1, CD163L1, TMOD3, FAM228B, CREBL2, BLTP3B, CANX, TUT4, ABR, BOC, PITPNB, WNK1, DBP, ZNF208, TMTC1, ZFPM2, MOB1A, IFNGR2, RYR1, IFT46, RAB3GAP1, SCLT1, UQCRH, ELMOD3, NEO1, URI1, SREK1, TIMMDC1, UGGT1, PRKAR1B, CCDC126, CEP112, MCTP2, SLMAP, PPP2R2B, PRPSAP2, ACAD11, TRIO, TRIP12, MYCBP2, CACNA1C, TLCD4, MRPS35, ZC3H7A, PSMB5, CHD9, SPAG16, CHM, VPS13C, CDH20, NF2, ABCA3, GNAQ, CCDC181, PCNX4, USP10, COX5A, JPH1, CDC42BPA, ASXL1, RNF34, PRDM5, FGGY, CPEB3, SLC25A16, ZNF81, SV2B, PATJ, CSDE1, CCDC9, RHOBTB3, RPS6KA2, RBFOX1, KSR2, AFF2, MICU3, ATG4C, EIF3H, TSNARE1, SPAG9, UIMC1, ANKRD11, RRM2B, DTNB, SASH1, MAP3K4, MTREX, ZSCAN26, PIK3CB, TFDP2, ARID4B, NAPB, MICU1, PIEZO2, TMEM50B, TM7SF3, JAZF1, ZMYM4, PLEKHH2, TLE4, PKP4, RANBP2, ARMC2, CLIP3, CYP2U1, STXBP5, KMT2E, PACRGL, UBE2F, TBCK, SORCS1, PLPBP, ACSL3, CPLANE1, ORC4, VIRMA, PARN, RIPK1, UQCRC2, SDK1, RTN3, DCAF6, FAT3, KPNA5, SIK3, PAFAH1B2, BARD1, NARS2, OXCT1, LRFN2, CSMD3, CSMD1, ADAMTSL3, TYRO3, SCAP, TMEM245, MEMO1, ICA1L, COG2, SUCO, CPNE3, ACAP2, GRIP1, TANK, TM9SF3, SCN8A, HNRNPM, ASIC2, UBE3A, SNX6, EML6, MTMR12, PICALM, SIRT5, PREX1, SPG11, ELMO1, ANKS1B, STX17, OPHN1, MED1, SLC38A1, POPDC3, MPP7, NALCN, MIMS1, ABCC1, SENP6, ZNF610, ZFX, ZEB1, DGKH, RERE, CASP9, DNAH14, NUP133, MAPK9, CSPP1, MMP24, ZNF337, ANKAR, GAPVD1, CSTF3, SDHB, ATAD2, RDH11, BMAL2, PRDM4, PRKCB, CTNNA2, AFTPH, ROCK1, TIAM1, GARNL3, ANP32E, INTS6L, MTO1, ARL13B, USP1, WDR37, ZNF800, ANO5, BPTF, WASHC3, SOS2, SRFBP1, PKN2, PLCB1, NRIP1, CRBN, SFXN5, SPPL2A, TBC1D14, CCDC62, RARS1, SLC8A1, ZGRF1, CARMIL1, RELL1, ARHGAP32, MTM1, GCLM, GRK3, ERBB4, DGKD, KLHL3, SCAF8, TARBP1, NADK2, STOX2, MRAP2, FAM193B, TGS1, CCZ1B, PUM2, KAT6B, MAPK1, ATP2B1, CTNNBIP1, TMEM50A, CCDC25, ANKRD26, ATRN, TRIM9, PHACTR3, ECD, SPEG, ATOSA, AAK1, ME2, KIF6, ZNF277, AFG2A, SNX14, RNF169, RBM39, ARPP21, TENT2, PDE7A, RIC8B, TMEM128, NEK1, GUCY1B1, LDLRAD3, TRIM58, RIT1, BTBD7, SMARCA1, CADPS2, RUNDC3B, PTBP2, FAM185A, PCMT1, CFLAR, SANBR, ACVR2A, TAOK1, HAT1, CNTN5, UBN2, VPS13A, TCTN2, NTRK2, ZNF766, MALT1, DDX17, TBC1D22A, WDFY3, SCMH1, AP3S2, OGG1, SLC39A6, EXOC6B, PSIP1, MARCHF6, IARS1, GNB4, PRCP, LUC7L2, CADM2, DOP1B, TAOK3, LRRC28, LATS1, NUFIP2, EPB41L5, ZBBX, RUSC2, PARP8, TXLNG, PTPRM, FBXO38, ITGB8, CRIM1, PACSIN1, HAS2, H2AZ2, GOLM1, PRTFDC1, ARID1A, ZBTB40, GRB10, GUCY1A1, NFATC3, ATXN7, MAPKAP1, MAPK14, GLB1, SLC35F5, DCP2, MBOAT2, SEPTIN6, ODR4, CYLD, OGA, OPA1, KTN1, FMNL2, AFF4, PDZD2, GKAP1, EIF4B, LMTK2, TCF4, ZMPSTE24, ARHGEF26, HP1BP3, SENP1, AMY2B, PRKCE, SLCO5A1, METAP2, TCERG1L, MGA, ADCY2, TET2, ARFGEF1, PHF20, TRAK1, SLCO1A2, UBE2Q2, NBAS, AKAP6, FGD6, HIPK2, AMOT, ANKH, KDM1A, ATP9A, DZIP3, LRCH3, MFSD6, EPHX2, RNF138, ATP6V0A1, BLTP1, NFASC, SATB1, ATAD2B, ARB2A, ARID2, BCAS3, PTN, ANKRD12, MTMR14, PRMT5, GDPD1, NRXN1, RPS6KA5, MAP4K5, NRG3, DNAH7, RAD23B, RPRD1A, UNC80, RUNX1T1, MED12L, HGSNAT, MAPK8IP3, OSBPL11, CACNA2D1, PSMD13, PDE4D, PHC3, DNM1L, CAMK4, BRWD3, SMAD2, MAP2K5, FKBP8, TRPC4AP
